Gene lists read by software from the paper's tables and supplementary files (Rummagene). Names were converted to human gene symbols, whatever the organism studied; row order is not kept.

Genes (18): FBXO31, PHF2, SIAH1, RNF2, HUWE1, FBXW7, VHL, UBE2O, NEDD4, TRIM28, SIAH2, TRIM21, SPOP, SYVN1, TRIM15, COP1, UBR4, RNF5
Column: fonc-15-1464914.nxml-Table_1-Ubiquitin_ligases

Genes (11): USP14, USP18, USP35, SYTL2, USP30, UCHL1, USP28, USP22, USP1, USP7, USP19
Column: fonc-15-1464914.nxml-Table_2-DUBs

Paper: PMC11813751
